Source: Rummagene, which extracts columns of genes from supplementary tables. Genes are given as human symbols even where the study used another organism, and not in the table's order.

Genes (16): ATF2 EEFSEC GLRX GPX4 MAT1A SELENOP SELENOS SEPHS2 SEPSECS SETDB1 SLC3A2 SLC7A11 TBP TXNRD3 ZNF354A ZNF354B
Column: 41467_2025_Article_67304.nxml-Table_1-Primers

Genes (101): AKR1B10 AKR1C1 AKR1C2 AKR1C3 AKR7L ATF2 ATF3 ATF4 ATF7 ATF7IP ATP6V0D2 BLVRB COXFA4 CTH CYP19A1 DHCR7 FDFT1 FDXR FECH FOXQ1 FRRS1 FTH1 FTL GCH1 GCLC GCLM GLRX GLRX3 GPX3 GPX4 GSR GSTO1 GSTO2 HMGCR HMGCS1 HSD11B1 HSD11B1L HSD17B10 HSD17B12 HSD17B14 HSD17B2 HSD17B4 HSD17B7 KLF4 LSS LTF MAT1A MELTF MGST1 MGST3 MSMO1 NDUFA3 NDUFA5 NDUFA7 NDUFA9 NDUFAF1 NDUFAF2 NDUFAF4 NDUFAF7 NDUFB11 NDUFB2 NDUFB4 NDUFB8 NDUFB9 NDUFS2 NDUFS3 NDUFS4 NDUFS7 NDUFV2 NQO1 NSDHL P4HA1 P4HA2 PNLIPRP3 PPT1 PRDX1 PRDX4 PRDX5 RAB3IL1 SC5D SELENOF SELENOK SELENOM SELENOS SELENOW SEPHS2 SLC3A2 SLC7A11 SLC8A2 SOD2 SQLE SRXN1 TFRC TSTD1 TXN TXNDC11 TXNDC5 TXNL1 TXNL4B TXNRD1 TXNRD2
Column: 41467_2025_67304_MOESM3_ESM.xlsx-Sheet1-symbol

Genes (5): ATF2 FOXA1 SETDB1 SP1 TRIM28
Column: 41467_2025_67304_MOESM6_ESM.xlsx-1c-Unnamed_5

Genes (2093): ABCB1 ABCB4 ABCC4 ABCD3 ABHD3 ABI3BP ABLIM1 ACAD9 ACO1 ACOD1 ACSF3 ACSM1 ACSM2B ACSM4 ACTBL2 ACTN1 ACTN2 ACVR1B ACVR1C ACVR2B ACVRL1 ACYP2 ADAM12 ADAM20 ADAM22 ADAMTS15 ADAMTS18 ADAMTS20 ADAMTS6 ADAMTS7 ADAMTSL3 ADARB1 ADCY1 ADCY5 ADCY7 ADCY9 ADGB ADGRD1 ADGRE1 ADGRF1 ADGRG1 ADGRG5 ADGRG6 ADGRG7 ADGRL2 ADGRV1 ADO ADPGK ADRA1A ADRA2A ADSL AEBP2 AEN AFF3 AFM AGBL1 AGBL3 AGO2 AGPS AGTPBP1 AGTR2 AGXT AHCYL2 AHI1 AIG1 AKAP1 AKAP10 AKAP12 AKAP13 AKAP19 AKAP4 AKR1E2 AKR7A3 AKT1 AKT3 ALB ALDH1A3 ALDH3B2 ALG13 ALG6 ALKBH3 ALPK1 ALPP ALX4 AMD1 AMIGO2 AMMECR1 AMOT ANAPC16 ANGPTL1 ANKHD1 ANKIB1 ANKRD10 ANKRD13C ANKRD17 ANKRD26 ANKRD9 ANKS1A ANLN ANO1 ANO10 ANO3 ANO7 ANO9 ANP32D ANXA2R AOC1 AOPEP AP3M2 AP5M1 APBA3 APOF APPBP2 APPL1 ARFGAP2 ARFGEF1 ARG1 ARHGAP12 ARHGAP18 ARHGAP22 ARHGAP29 ARHGAP32 ARHGAP36 ARHGAP44 ARHGAP6 ARHGAP8 ARHGEF12 ARID1A ARID5B ARL17B ARL5A ARL6IP1 ARL9 AS3MT ASB1 ASB12 ASB14 ASB7 ASCL2 ASPDH ASPG ASPM ASRGL1 ASXL2 ATAD2 ATF7 ATF7IP ATF7IP2 ATG5 ATM ATP11A ATP1B1 ATP23 ATP2A3 ATP2B1 ATP2B2 ATP5MC2 ATP5PF ATP5PO ATP6V0A4 ATP6V1D ATP6V1H ATP8A1 ATRNL1 ATRX ATXN1 ATXN7L3B AUH AVL9 AVPR1A AXIN1 AXIN2 B3GAT2 B4GALT6 BAAT BABAM2 BACH2 BAIAP2L1 BANK1 BARX1 BARX2 BAZ2B BBIP1 BBS4 BBX BCAR3 BCHE BCL2L10 BCL2L11 BCL2L14 BCL9 BCR BDH1 BDH2 BEND7 BEST1 BEX4 BIRC2 BIRC6 BMP4 BNIP3 BNIP3L BOC BPTF BRD1 BRD7 BRINP3 BRIP1 BROX BTBD16 C11orf65 C11orf87 C14orf39 C15orf61 C16orf78 C1QL2 C1QTNF6 C1orf115 C1orf94 C2CD5 C3AR1 C4orf33 C5orf15 C6orf15 CAB39L CACHD1 CACNA1E CACNA1I CACNA2D3 CACNB4 CACNG1 CACNG5 CADPS CALB2 CALM1 CALM2 CAMK2D CAMSAP2 CAPN13 CAPZA2 CARD19 CARMIL1 CASP7 CATSPER3 CATSPERE CAV2 CBLN1 CC2D1B CCDC148 CCDC150 CCDC167 CCDC180 CCDC6 CCDC60 CCDC71L CCDC88A CCDC91 CCER2 CCN1 CCN6 CCNY CCSER2 CD163L1 CD1A CD1D CD2 CD44 CD48 CD70 CD82 CDADC1 CDAN1 CDC42BPA CDC42EP3 CDCA2 CDCA7 CDH15 CDK13 CDK15 CDK17 CDK20 CDK5R1 CDK6 CDKAL1 CDKN3 CDR2 CDYL CEL CELF4 CELF6 CENPE CENPK CENPL CENPP CENPQ CENPW CEP112 CEP128 CEP170 CEP72 CEPT1 CES5A CFAP44 CFAP52 CFHR1 CFHR3 CFL2 CGRRF1 CHCHD6 CHD1L CHD2 CHIC2 CHM CHMP6 CHN1 CHRDL1 CHRM1 CHRM2 CHRM3 CHRNA1 CHRNA3 CHRNA4 CHRNA6 CHRNB4 CHST13 CHSY3 CIB4 CIBAR1 CKMT2 CLASP2 CLCA4 CLCN3 CLCN5 CLDN10 CLDN5 CLEC14A CLEC4D CLEC4E CLIC6 CLIP1 CLK4 CLN5 CLN6 CLVS1 CLYBL CMTM7 CMTM8 CMTR1 CNIH3 CNKSR2 CNNM1 CNNM2 CNOT1 CNOT10 CNTN1 CNTN3 COCH COL11A1 COL18A1 COL19A1 COL20A1 COL23A1 COL25A1 COL8A1 COL9A1 COLGALT1 COMMD9 COMP CORO2B CORO6 COX6C COX8C CPD CPEB4 CPLX2 CRACR2A CRAMP1 CREBBP CREM CRHR1 CRISPLD1 CRNKL1 CROT CRYGD CSF2 CSMD3 CSNK2A1 CSPG5 CSPP1 CSTL1 CSTPP1 CTDSPL CTDSPL2 CTNNA3 CTNNB1 CTNND2 CTSL CTSV CUBN CUL1 CUL3 CXCR2 CXXC1 CXXC4 CXorf66 CYB561 CYBRD1 CYCS CYFIP1 CYP1B1 CYP26A1 CYP26B1 CYP26C1 CYP27C1 CYP2C19 CYP2C8 CYP2C9 CYP2J2 CYP4A11 CYP4A22 CYP4B1 CYP4Z1 CYTIP DAB1 DACH1 DACH2 DAPK1 DAPK2 DBI DCAF12L1 DCAF16 DCDC1 DCLRE1C DCTPP1 DCUN1D5 DCX DDAH1 DDHD1 DDX53 DEK DENND3 DENND4A DENND5B DEPDC7 DESI2 DET1 DEUP1 DHCR7 DHRS3 DHX15 DIP2C DIPK2B DIRAS3 DIS3L2 DISC1 DISP1 DLL1 DLX2 DMRTA2 DMRTB1 DMXL2 DNAJB12 DNAJB8 DNAJC10 DNAJC19 DNAJC3 DNAJC5B DNASE2B DNER DNM3 DNTT DNTTIP2 DPF3 DPY19L1 DR1 DRD2 DSG3 DSG4 DTD1 DTNA DTNB DUSP5 DYDC2 DYNC1I2 DYNC1LI1 DYRK1A DZIP1 EBF3 EBNA1BP2 ECI2 ECRG4 EDA2R EDARADD EDNRB EEFSEC EEPD1 EFCAB6 EGF EGFR EID3 EIF2AK2 EIF3C EIF3CL EIF3J ELAC2 ELAVL2 ELAVL4 ELF1 ELFN1 ELK3 ELL2 ELMOD1 ELN ELOVL4 ELOVL6 ELP4 EMB EMC1 EMSY EN1 ENAH ENOX1 ENPEP EPAS1 EPB41L4A EPB41L5 EPC1 EPCAM EPHA4 EPHB3 EPM2A EPS15L1 EQTN ERBB4 ERBIN ERCC3 ERH ERO1B ESM1 ESR2 ESRP1 ESRRB ESYT2 ETV1 ETV6 EVI5 EXOC1 EXOC4 EXOC6 EXOC6B EXT2 EYA1 EYA4 EZH2 F9 FABP12 FAF1 FAHD2B FAM120B FAM124A FAM124B FAM133B FAM135A FAM151B FAM162B FAM186B FAM194C FAM20A FAM20C FAM47E FAM47E-STBD1 FAM53A FANCL FAR2 FBN2 FBXO11 FBXO3 FBXO33 FBXO43 FBXW12 FCGR1A FCHO2 FEM1B FERMT2 FGD5 FGF1 FGF13 FGF16 FGF23 FGF3 FGFR2 FGGY FHIT FHL1 FLT3 FLVCR1 FMN1 FMN2 FMO4 FNDC3A FNDC5 FNIP2 FOSL2 FOXA1 FOXC1 FOXD1 FOXD2 FOXF1 FOXJ2 FRAS1 FRK FRMD4A FSIP2 FYN FZD1 FZD7 G2E3 GAB2 GABARAPL1 GALM GALNT1 GALNT10 GALNT11 GALNT13 GALNT16 GALNT2 GALNTL5 GAP43 GARIN1A GARIN3 GAS6 GATA2 GATAD1 GBE1 GBP5 GBP6 GCC2 GCNT4 GCSAM GDA GDAP1 GDF6 GDPD2 GFI1 GFI1B GFM1 GGCT GGTLC1 GGTLC2 GIPC2 GIT2 GJA1 GJA3 GKAP1 GLCE GLDN GLIS1 GLRA1 GLRX GLRX3 GLS GLYATL3 GMDS GNA11 GNA13 GNA15 GNAO1 GNAS GNAZ GNB5 GNG13 GNL3L GNRH2 GOLIM4 GORASP2 GOSR1 GOT1 GOT1L1 GPATCH8 GPBP1 GPC6 GPHN GPNMB GPR12 GPR143 GPR151 GPR155 GPR17 GPR176 GPR25 GPR45 GPR50 GPR52 GPR88 GPRC6A GPX6 GRAMD1C GRAP2 GRB2 GREB1L GREM1 GREM2 GRHL1 GRID1 GRIK3 GRIK4 GRIN2A GRIN2B GRXCR1 GSDMC GTF3C3 GTF3C5 GTF3C6 GUSB GYPA H2AB1 H2AC16 H2BC15 H3-7 HACE1 HAND2 HAPLN4 HBP1 HCN4 HDAC4 HDDC2 HDX HEATR1 HECTD2 HELT HELZ HENMT1 HEPH HERC1 HEXA HEY1 HHIP HIF1AN HIP1 HIPK2 HIVEP2 HJURP HJV HLCS HLX HMGA2 HMGB1 HMGCR HMGN3 HMGXB4 HNRNPC HNRNPD HOMER1 HOMEZ HOOK1 HOPX HOXA10 HPS1 HRH2 HSD17B12 HSD17B3 HSD17B7 HSPA4 HSPB1 HYCC2 HYDIN HYLS1 IER5 IFIT5 IFNAR1 IFNG IFT54 IFT70A IGDCC3 IGF1 IGF2BP3 IGFL3 IGFL4 IGLL1 IGLL5 IGSF1 IL10RB IL15RA IL16 IL17REL IL2 IL21 IL22 IL2RA IL2RB IL31RA IL6 IL6ST IMPA1 IMPG2 INF2 ING1 ING2 INO80D INPP5A INSM1 INSM2 INTS12 INVS IQCF2 IQCF3 IQCF5 IQCF6 IQCH IQUB IRF8 IRS4 IRX5 ISOC1 ISX ITGA1 ITGA11 ITGA2B ITGA9 ITGB3 ITGB3BP ITIH6 ITLN1 ITLN2 IVNS1ABP IZUMO1R IZUMO3 JADE1 JAKMIP3 JAZF1 JMY KALRN KANSL1 KAT6A KAT6B KBTBD12 KBTBD2 KCNH5 KCNJ12 KCNJ2 KCNK13 KCNK16 KCNK3 KCNMB2 KCNQ5 KCNS2 KCTD1 KCTD12 KCTD15 KCTD3 KCTD5 KDM3A KDM5A KDM6A KDM7A KDR KERA KIAA1191 KIAA1549 KIF1A KIF1B KIF26A KIF2C KIF4A KIF6 KLF2 KLF4 KLF5 KLHDC2 KLHL1 KLHL14 KLHL20 KLHL25 KLHL29 KLRD1 KLRK1 KMT2C KMT2E KPNA2 KPNA3 KRABD3 KRR1 KTN1 LACC1 LAMA2 LANCL2 LARGE1 LARP1B LARP4B LBR LCA5 LCA5L LCLAT1 LCOR LCORL LDOC1 LEPR LHFPL1 LHFPL2 LHFPL4 LHX3 LIAT1 LIMS1 LIN28B LLPH LMBRD1 LMF1 LMO2 LMO3 LMO7 LMX1A LMX1B LPAR1 LPAR3 LPAR6 LRBA LRGUK LRIF1 LRIG1 LRMDA LRP11 LRRC27 LRRC28 LRRC32 LRRC37A2 LRRC37A3 LRRC37B LRRC3B LRRC40 LRRC4B LRRC7 LRRC8B LSM14A LSM6 LSMEM1 LTBP1 LUM LYPD6 LYPLAL1 LZTFL1 MAB21L2 MAF MAFA MAFB MAGEA1 MAGEA8 MAGEA9 MAGEE1 MAGEF1 MALSU1 MAMLD1 MAN1A1 MANBA MANEA MAP1LC3C MAP3K10 MAP3K15 MAP3K20 MAP3K21 MAP3K7 MAP4K3 MAPK10 MAPK9 MAPKAPK5 MAPRE2 MARCHF4 MARCO MARK1 MAST4 MAT1A MATN1 MBD3L3 MBD3L5 MBL2 MCOLN2 MCRS1 MCUR1 MDH2 ME3 MED13L MED28 MED6 MED7 MED9 MEF2A MEMO1 MEP1B MESP1 METAP2 METTL2B MGAT4A MGAT5B MGLL MGMT MGST1 MIA2 MIA3 MICU1 MICU2 MID1 MID2 MIER1 MINAR1 MINAR2 MIPOL1 MIS18A MISO1 MLF1 MLNR MMADHC MMD MME MMP10 MMP13 MMP17 MMP24 MMP8 MND1 MNX1 MOS MOSPD1 MOXD1 MPDZ MPLKIP MPP7 MPPED1 MRAP MREG MRPL33 MRPL54 MRPL57 MRPS18A MRPS28 MRPS6 MRPS9 MRTFB MSI2 MSL3 MSTN MSX2 MT1HL1 MTA3 MTDH MTERF4 MTHFD1 MTHFD1L MTIF2 MTM1 MTMR11 MTMR14 MTMR8 MTR MTUS1 MTUS2 MTX2 MUC2 MUC22 MUC6 MUSK MVB12B MYB MYCBP2 MYCN MYL4 MYLK4 MYO1B MYO1D MYO3A MYO3B MYO7B MYOD1 MYOZ2 MYRFL N4BP1 N4BP2 NAA15 NAB1 NACA2 NACC2 NAMPT NAPB NARS2 NAV2 NBPF11 NBPF12 NBPF15 NBPF6 NCAN NCAPG NCAPG2 NCK2 NCOR2 NDST3 NDUFAF5 NEBL NEDD4 NEK1 NEMF NEO1 NEURL1B NEUROG1 NEUROG2 NF1 NFIA NFIL3 NFKB1 NFKBIB NFKBIZ NFRKB NGF NHLH1 NHS NIBAN1 NIN NINJ1 NIPA2 NKD1 NKX1-1 NKX6-1 NKX6-2 NLRC4 NLRP1 NME7 NMI NMU NNMT NOD1 NOL4 NOTCH4 NOX3 NOX5 NPAS2 NPEPL1 NPIPB6 NPIPB9 NPNT NPTX2 NPY NR3C1 NR3C2 NREP NRG2 NRG3 NRP1 NRP2 NSG2 NSRP1 NT5M NTPCR NUFIP1 NUS1 NXF3 NXNL2 NXPE3 OAF OGDHL OGN OLFML2A OMG OPALIN OR1A2 OR1F1 OR1G1 OR2V1 OR2V2 OR4C12 OR4K14 OR4K15 OR5AU1 OR5K1 OR5K3 ORC2 OSBPL3 OSGIN2 OSR1 OTOG OTOL1 OTP OTUD4 OTUD6B OTUD7B OTX2 OXER1 OXGR1 P4HA2 PACC1 PALLD PALM2AKAP2 PAN3 PANX1 PAQR5 PAQR9 PARG PARP11 PARP12 PARP16 PARP8 PARVA PARVG PATE4 PAWR PAX2 PAX6 PAX9 PBDC1 PBLD PBX1 PCCA PCCB PCDH11Y PCDH9 PCID2 PCLO PCMT1 PCNX2 PCSK9 PDCD2 PDCD4 PDCL2 PDE10A PDE11A PDE1A PDE4B PDE5A PDE7A PDE8A PDGFA PDGFRL PDHA1 PDHX PDIA2 PDLIM3 PDPK1 PEAK1 PEBP1 PELI2 PENK PFKFB3 PFN2 PFN4 PGD PGRMC2 PHACTR4 PHC2 PHETA1 PHF2 PHF21B PHTF2 PI15 PI4K2B PIBF1 PIGK PIGV PIP4K2A PITPNB PITX1 PIWIL3 PLAAT5 PLAC1 PLAG1 PLAGL1 PLBD1 PLCB1 PLD5 PLEK2 PLEKHM1 PLEKHM3 PLEKHS1 PLGLB1 PLPP4 PLPPR1 PLXNA1 PMCH PMS1 PNO1 PNPLA4 POF1B POFUT2 POGK POLD1 POLQ POLR1A POLR1E POLR3E POM121 POM121C POMGNT1 POMT1 POMZP3 POPDC1 POU3F4 POU4F2 PPCDC PPIAL4A PPIAL4C PPIF PPL PPM1A PPM1B PPP1CB PPP1R12A PPP1R1C PPP1R3C PPP1R7 PPP2R2A PPP2R5A PPP3R1 PPP4R1 PRB3 PRB4 PRDM1 PRDM10 PRDM5 PRELID2 PRELID3A PREP PRKAB2 PRKACA PRKACB PRKAR2B PRKCA PRKCD PRKCE PRKCQ PRKD1 PRKN PRMT2IP PRMT8 PROCR PROX1 PROZ PRPF18 PRPF38A PRPS1 PRR3 PRR5 PRRC2B PRRC2C PRRG4 PRSS12 PRSS23 PSD2 PSG4 PSG9 PSIP1 PSMB1 PSMD7 PSME4 PSMG3 PTBP2 PTCHD1 PTER PTGER2 PTGER3 PTGFR PTGFRN PTGS1 PTK2 PTN PTPN11 PTPN13 PTPN20 PTPN3 PTPN4 PTPRA PTPRG PTPRO PTPRZ1 PUS7L QPCT QTGAL R3HDM2 RAB11A RAB11FIP1 RAB22A RAB31 RAB32 RAB33B RAB3IL1 RAB3IP RAB7A RAB9A RAB9B RABGAP1L RAD21L1 RAD23B RAD54L RADX RAET1G RAI14 RALBP1 RALGAPA1 RALGDS RALGPS2 RAMP3 RAN RANBP17 RANBP2 RAP1GDS1 RAPGEF2 RAPGEF4 RAPGEF6 RARRES2 RARS1 RASA3 RASEF RASGEF1C RASGRF2 RASL11B RASSF6 RAVER2 RBBP8 RBKS RBM12B RBM18 RBM26 RBM33 RBM43 RBM7 RC3H1 RCAN1 RCBTB2 RCC1 RCOR1 REEP1 RELN REPIN1 REPS2 RER1 RERG REV3L RFK RFLNA RFPL2 RFX6 RFX7 RGMA RGPD6 RGPD8 RGS1 RGS17 RGS21 RGS22 RGS4 RGS9 RGSL1 RHOBTB2 RHOH RHOJ RIDA RIGI RIMS1 RIPK2 RIPOR2 RIPPLY3 RLIM RMDN2 RMND5A RNASEH2B RNASEL RNF103 RNF111 RNF113B RNF13 RNF130 RNF133 RNF138 RNF144B RNF146 RNF150 RNF182 RNF2 RNF212B RNF213 RNGTT RNLS ROCK1 ROS1 RPH3A RPH3AL RPL30 RPL31 RPL35 RPN1 RPP21 RPP40 RPRD1A RPRD1B RPS6KA5 RPS6KA6 RPTOR RRP15 RSPO3 RSU1 RTKN2 RTL10 RTL4 RTL8B RTL8C RTP4 RUBCN RUFY2 RUFY4 RUNX2 RXFP2 RYBP S1PR3 SACK1H SACM1L SAMD1 SAMD4A SAP30L SARDH SASS6 SAV1 SAXO6 SBDS SBF2 SCAF11 SCAND3 SCAPER SCARF2 SCD5 SCEL SCFD1 SCFD2 SCGB1A1 SCGB1D2 SCGB1D4 SCGB2A1 SCML4 SCP2D1 SCRIB SCRN3 SDCCAG8 SDHAF4 SDIM1 SDK1 SEC14L1 SEC16B SEC22A SEC61G SEC63 SEL1L SEL1L2 SELENOP SELENOS SEMA4C SEMA6B SEPHS2 SEPSECS SEPTIN4 SEPTIN5 SERAC1 SERINC5 SERPINA12 SERPINA4 SERTAD2 SESN3 SETD6 SF3B5 SFMBT2 SFSWAP SGK1 SGSM1 SH2D1A SH2D1B SH3BGR SH3GL2 SH3GLB1 SH3PXD2B SHANK2 SHH SHISAL1 SHOC2 SHOX2 SHQ1 SIDT1 SIGIRR SIGLEC12 SIGLEC6 SIMC1 SINHCAF SIPA1L3 SIRPB2 SIRPD SIVA1 SKA1 SKI SKP1 SLAIN1 SLAMF1 SLC10A7 SLC12A2 SLC13A1 SLC13A5 SLC14A2 SLC16A12 SLC16A2 SLC16A6 SLC19A1 SLC1A4 SLC22A1 SLC22A2 SLC22A6 SLC22A9 SLC25A15 SLC25A21 SLC25A26 SLC25A4 SLC25A40 SLC25A52 SLC26A11 SLC26A7 SLC27A6 SLC29A3 SLC2A1 SLC2A12 SLC30A6 SLC33A1 SLC35B4 SLC35D1 SLC35F1 SLC38A1 SLC38A2 SLC38A4 SLC39A8 SLC39A9 SLC3A1 SLC41A2 SLC46A2 SLC46A3 SLC4A3 SLC4A9 SLC5A11 SLC5A4 SLC5A9 SLC60A2 SLC6A11 SLC6A12 SLC6A13 SLC6A14 SLC6A16 SLC6A18 SLC6A20 SLC6A4 SLC71A1 SLC7A11 SLC9A6 SLC9C1 SLIT2 SLIT3 SLITRK4 SLITRK6 SLK SLN SLTM SMAD1 SMAD3 SMAD6 SMAD7 SMAP1 SMARCA2 SMARCC1 SMCO4 SMG1 SMIM9 SMNDC1 SMS SMURF2 SMYD2 SMYD3 SNCAIP SNED1 SNPH SNRK SNRPA1 SNRPD1 SNRPE SNX13 SNX30 SNX6 SNX9 SOX13 SOX2 SOX4 SPAG6 SPANXC SPATA17 SPATA18 SPATS1 SPDYA SPECC1 SPESP1 SPHKAP SPIB SPIN4 SPINK8 SPIRE1 SPOCK2 SPOCK3 SPRY2 SPRY4 SPRYD7 SPTSSA SREK1 SRPK2 SRSF11 SRSF7 SS18L2 SSH2 SST ST3GAL5 ST6GALNAC5 ST7 ST8SIA1 STAC3 STAG1 STAG2 STAP1 STAT1 STAU2 STEAP1B STEAP3 STH STK17A STK24 STK3 STK31 STK32C STMN2 STMND1 STN1 STRIP2 STRN STX11 STX6 SUCLG2 SUDS3 SULT6B1 SUPT3H SUPT7L SUSD6 SUV39H2 SUZ12 SV2B SWAP70 SWT1 SYAP1 SYCE1L SYN3 SYNDIG1 SYNJ2 SYNPO2 SYNPR TACC2 TAF1A TAF1B TAF4B TAFA1 TANC2 TAOK3 TAS2R16 TASP1 TAX1BP1 TBC1D20 TBC1D32 TBC1D4 TBC1D5 TBCA TBCK TBL1X TBL1XR1 TBX1 TBX20 TBXAS1 TBXT TCEAL2 TCF7 TCHP TCP11 TDP1 TEAD1 TECPR2 TEK TENM1 TENM3 TENM4 TENT4B TERT TES TEX10 TEX14 TFAP2B TFAP2D TFB1M TFEC TFRC TGM2 TGM3 TGM6 TH THADA THAP1 THBS1 THBS2 THBS4 THOC1 THRB THSD7A TIFAB TIGAR TIMELESS TIMP3 TIPE1 TKT TLE3 TLK1 TLNRD1 TLX3 TMC3 TMED5 TMEM100 TMEM106B TMEM116 TMEM123 TMEM126A TMEM126B TMEM130 TMEM131L TMEM132B TMEM140 TMEM150C TMEM168 TMEM171 TMEM174 TMEM176B TMEM178A TMEM179 TMEM185B TMEM200A TMEM233 TMEM243 TMEM247 TMEM248 TMEM250 TMEM260 TMEM270 TMEM45A TMEM45B TMEM53 TMEM60 TMEM63B TMEM94 TMPRSS5 TMSB15B TMX4 TNFAIP6 TNFRSF10B TNFRSF21 TNFSF9 TNK2 TNRC6A TNRC6B TNRC6C TNS3 TOMM20 TOP1 TOP3B TP53AIP1 TP53I3 TPD52L1 TPD52L3 TPPP TPST1 TRA2A TRABD2B TRAF3 TRAPPC11 TRAPPC2 TRAPPC8 TRIM16 TRIM2 TRIM27 TRIM29 TRIM33 TRIP12 TRIQK TRMT9B TRPM4 TRUB1 TSBP1 TSC22D3 TSHR TSN TSNAX TSPAN17 TSPAN18 TSPAN2 TSPAN3 TSPYL5 TTBK2 TTC14 TTC23L TTC27 TTC28 TTC7B TTC8 TTLL7 TTLL8 TTR TUBGCP3 TUT4 TUT7 TWIST2 TWSG1 TXLNG TXNDC16 TXNIP TXNRD1 TXNRD3 U2SURP UACA UBA6 UBE2D3 UBE2E3 UBE2NL UBE2V2 UBE3C UBN1 UBP1 UBQLN1 UBXN2B UGT1A1 UHMK1 UHRF2 ULBP2 ULK4 UNC13A UNC13B UNC50 UNC5A UNC5B UNC93B1 UPF1 UQCRFS1 URB1 URB2 URI1 UROD USF3 USP12 USP14 USP24 USP25 USP32 USP33 USP35 USP43 USP44 USP53 UVRAG UXS1 VAC14 VANGL2 VAPA VAPB VASH1 VASH2 VAV2 VCAM1 VCX VEGFA VGLL2 VIPR1 VIRMA VIT VKORC1L1 VMA21 VPREB1 VPS13D VPS33B VPS45 VRK2 VSIG1 VTA1 WAC WAPL WASF3 WBP4 WDFY4 WDR11 WDR26 WDR93 WEE1 WIPI1 WLS WNT5A WRNIP1 WWC1 XAF1 XCL1 XCL2 XIRP2 XPR1 XRCC4 XRCC5 XYLB YARS1 YME1L1 YWHAQ YY2 ZBED5 ZBTB18 ZBTB41 ZBTB43 ZBTB5 ZC3H12A ZC3H3 ZC3H6 ZCCHC24 ZCCHC8 ZDHHC20 ZDHHC23 ZFAND3 ZFAND5 ZFP36L1 ZFP92 ZFYVE16 ZFYVE9 ZHX1 ZIC5 ZMAT1 ZMYM2 ZMYM5 ZNF133 ZNF143 ZNF157 ZNF165 ZNF184 ZNF212 ZNF213 ZNF214 ZNF215 ZNF217 ZNF23 ZNF24 ZNF267 ZNF275 ZNF286A ZNF322 ZNF326 ZNF337 ZNF350 ZNF365 ZNF397 ZNF41 ZNF432 ZNF441 ZNF462 ZNF474 ZNF503 ZNF546 ZNF557 ZNF573 ZNF577 ZNF613 ZNF621 ZNF641 ZNF649 ZNF655 ZNF662 ZNF678 ZNF711 ZNF74 ZNF746 ZNF750 ZNF777 ZNF780A ZNF780B ZNF783 ZNF823 ZNF841 ZNF92 ZRANB2 ZSCAN16 ZSCAN20 ZSCAN23 ZSCAN25 ZSCAN30 ZSWIM5 ZZEF1 ZZZ3
Column: 41467_2025_67304_MOESM6_ESM.xlsx-4a-Fig_4a

Genes (10): ATF2 C2 GPX4 MAT1A SELENOP SEPHS2 SEPSECS SLC3A2 SLC7A11 TXNRD1
Column: 41467_2025_67304_MOESM6_ESM.xlsx-S4f-Fig_S4f

Paper: PMC12820049
